Gene lists read by software from the paper's tables and supplementary files (Rummagene). Names were converted to human gene symbols, whatever the organism studied; row order is not kept.

Genes (6): COL1A1 COL3A1 MMP2 MMP9 TIMP1 TIMP4
Column: diagnostics-11-01422.nxml--Variable
Caption: had a lognormal distribution; thus, a logarithm transformation was used. Data are depicted in **Table 2**  Correlations between biomarkers and atrial matrix remodelingFibrosisCOL1A1COL3A1TIMP4TIMP1MMP2MMP9

Paper: PMC8392313
